Source: Rummagene, which extracts columns of genes from supplementary tables. Genes are given as human symbols even where the study used another organism, and not in the table's order.

Genes (22): HDAC3, KDM6B, SIRT1, HDAC1, EZH2, KAT5, HDAC4, HDAC2, DNMT3A, DNMT1, HDAC11, SETDB1, SMYD3, TET1, HDAC6, HDAC9, DNMT3B, TET3, PRMT1, HDAC5, TET2, KDM4D
Column: Table_1.xlsx-Sheet1-Unnamed_1
Caption: to the behavior of several immune cell types in the context of cancer ( **Supplementary Table S1**)  Click here for additional data file

Paper: PMC8042276
